Paper: PMC5261003
Gene lists read by software from the paper's tables and supplementary files (Rummagene). Names were converted to human gene symbols, whatever the organism studied; row order is not kept.

Column: cddis2016431a.nxml--Symbol
Caption: a number of proteins involved in GTPase and kinase signaling. In marked contrast, efferosomes (**Table 2**)  Unique proteins recruited to efferosomes 40 min post-phagocytosisRab17RASEFVPS33BTLN1RAC2MAP4PPFIBP1PTGFRNWIPF3TRIM25USP15FBXO6PPP2RC3MKNK1CLSTN2GSK3BLGALS3MASP1SCARB1LRRN1IMPA2ALPL
Genes (20): TLN1 USP15 RAC2 CLSTN2 MKNK1 WIPF3 MASP1 GSK3B LRRN1 SCARB1 RASEF PTGFRN TRIM25 FBXO6 PPFIBP1 MAP4 IMPA2 LGALS3 ALPL VPS33B
